Paper: PMC4170616
Gene lists read by software from the paper's tables and supplementary files (Rummagene). Names were converted to human gene symbols, whatever the organism studied; row order is not kept.

Column: oncotarget-05-5764-s001.pdf-1-Unnamed_0; oncotarget-05-5764-s001.pdf-3-Unnamed_0
Caption: in Figures 2B and 2D. The equations for the predictive curves are shown in **Supplementary Table S1**
Genes (5): APEX1, MGMT, NBN, PMS2, PTEN

Column: oncotarget-05-5764-s001.pdf-5-DHX9
Caption: in Figures 2B and 2D. The equations for the predictive curves are shown in **Supplementary Table S1**
Genes (15): ECSIT, EEF1G, EIF2S1, EPHB3, ETV1, EXOSC4, FICD, FOXG1, FYCO1, GNS, GOLGB1, GPHN, ITSN2, JPT1, LSM7

Column: oncotarget-05-5764-s001.pdf-6-MAPK1IP1L
Caption: in Figures 2B and 2D. The equations for the predictive curves are shown in **Supplementary Table S1**
Genes (14): METTL17, METTL3, MNAT1, MTHFD1, NFE2L1, NREP, OSGEP, PLEKHJ1, POLR2F, PUF60, RDH11, RPS10, RPS29, SNRPC

Column: oncotarget-05-5764-s001.pdf-7-TGOLN2
Caption: in Figures 2B and 2D. The equations for the predictive curves are shown in **Supplementary Table S1**
Genes (7): TK2, TMX1, TNIP1, TPCN1, UBA52, UBR7, WFS1

Column: oncotarget-05-5764-s001.pdf-8-Gene_ID
Caption: in Figures 2B and 2D. The equations for the predictive curves are shown in **Supplementary Table S1**
Genes (19): ACSL4, ADAP1, AGK, AK4, ANXA7, ATF1, BLM, CALD1, CCDC93, CCL4, CD55, CD69, CSF2RB, CTSS, CXCL12, DDX56, DEPTOR, EDIL3, INTS15

Column: oncotarget-05-5764-s001.pdf-9-Unnamed_0
Caption: in Figures 2B and 2D. The equations for the predictive curves are shown in **Supplementary Table S1**
Genes (19): EFR3A, EIF2AK1, ENPP2, ETV1, FAF2, FBXL18, GJB1, GREM1, KLK6, MAN1A1, MICALL2, MIOS, MYLIP, NBL1, NEK7, NINJ2, OBSL1, OSTF1, PMS2

Column: oncotarget-05-5764-s001.pdf-10-POLR2K
Caption: in Figures 2B and 2D. The equations for the predictive curves are shown in **Supplementary Table S1**
Genes (18): POU3F2, PPP3CB, PTER, PYCARD, RAC1, RBM28, RBX1, RNF216, RPS6KA5, RTN2, SERPINB1, SGMS1, SLC4A3, SPINT2, SPOCK3, STXBP6, TEAD1, TNFSF10

Column: oncotarget-05-5764-s001.pdf-12-Gene_ID
Caption: in Figures 2B and 2D. The equations for the predictive curves are shown in **Supplementary Table S1**
Genes (17): ACSL4, ALDH5A1, ARHGEF12, ARPC4, B3GNT2, BANP, CAPZA2, CD55, CUL5, DCAF6, DEDD, DUSP3, EVI5, FKBP1A, FRMD4B, GOLGA2, GOLIM4

Column: oncotarget-05-5764-s001.pdf-13-GOLT1B
Caption: in Figures 2B and 2D. The equations for the predictive curves are shown in **Supplementary Table S1**
Genes (16): GRIA3, GSN, GTF2A1, HIPK3, ID4, JUP, KLF11, KPNA4, LRRFIP1, LYST, MAGI2, MBD4, MED1, MMP16, MYO10, NBN

Column: oncotarget-05-5764-s001.pdf-14-NCAM1
Caption: in Figures 2B and 2D. The equations for the predictive curves are shown in **Supplementary Table S1**
Genes (19): NFAT5, POU3F2, PPFIA1, PPFIBP1, PPP1R2, PPP6C, PRRC2C, PTP4A2, PTPRA, RAP2C, RFX4, RHBDD3, SCAF11, SEMA6A, SERPINB1, SF1, SF3B1, SGPP1, SORT1

Column: oncotarget-05-5764-s001.pdf-15-SS18
Caption: in Figures 2B and 2D. The equations for the predictive curves are shown in **Supplementary Table S1**
Genes (14): ELOA, SSR3, TAF15, TBL1XR1, TGFA, THRA, TMOD3, TOB2, TOMM22, TPI1, USP2, WDR1, YWHAE, YWHAZ

Column: oncotarget-05-5764-s001.pdf-16-Gene_ID
Caption: in Figures 2B and 2D. The equations for the predictive curves are shown in **Supplementary Table S1**
Genes (14): ACSL4, ANXA7, APBA2, ASCL1, ATF1, B3GNT2, BCAN, CCL18, CD55, CFH, CLEC7A, COL15A1, CYP1B1, DCLK2

Column: oncotarget-05-5764-s001.pdf-17-DCN
Caption: in Figures 2B and 2D. The equations for the predictive curves are shown in **Supplementary Table S1**
Genes (18): DPP6, GCHFR, GMFG, GSTO1, HPRT1, HTATIP2, LUM, LYN, LYZ, MAPK13, MOB1A, NCAM1, NOTCH1, NQO1, OSTF1, POMT1, PTER, STK26

Column: oncotarget-05-5764-s001.pdf-18-Unnamed_0
Caption: in Figures 2B and 2D. The equations for the predictive curves are shown in **Supplementary Table S1**
Genes (11): SARM1, SIGIRR, SMARCA4, SOX11, SOX2, SPINT2, STAT4, TANC2, TCF3, TRIM9, ZFAND1

Column: oncotarget-05-5764-s001.pdf-19-Gene_ID
Caption: in Figures 2B and 2D. The equations for the predictive curves are shown in **Supplementary Table S1**
Genes (11): ACP5, ADAM17, ANP32A, BMS1, C3orf18, CDH1, CDKL3, CEP55, CLDN4, COL15A1, CSTF2T

Column: oncotarget-05-5764-s001.pdf-20-Unnamed_0
Caption: in Figures 2B and 2D. The equations for the predictive curves are shown in **Supplementary Table S1**
Genes (13): DLG3, DSC2, DSP, EIF2S3, ELF3, EML4, EPCAM, FGD6, FXYD3, GDI2, GFAP, GGA2, SLF2

Column: oncotarget-05-5764-s001.pdf-21-Unnamed_0
Caption: in Figures 2B and 2D. The equations for the predictive curves are shown in **Supplementary Table S1**
Genes (11): GM2A, GOLPH3, GTPBP4, HHEX, HIF1AN, HNRNPA3, HNRNPH1, HSP90AB1, JUP, KLF11, KLF5

Column: oncotarget-05-5764-s001.pdf-22-Unnamed_0
Caption: in Figures 2B and 2D. The equations for the predictive curves are shown in **Supplementary Table S1**
Genes (13): KPNA6, KRT19, KRT8, LAMB3, LAMP1, LARP4B, LSR, LTA4H, MAN1A1, MBTPS1, MCM10, MLPH, MYO1B

Column: oncotarget-05-5764-s001.pdf-23-Unnamed_0
Caption: in Figures 2B and 2D. The equations for the predictive curves are shown in **Supplementary Table S1**
Genes (10): NET1, NIPBL, PPP2R2D, PPRC1, PRKCI, PRP4K, RAB11FIP1, RAB25, REEP2, RIPK4

Column: oncotarget-05-5764-s001.pdf-24-Unnamed_0
Caption: in Figures 2B and 2D. The equations for the predictive curves are shown in **Supplementary Table S1**
Genes (14): CDC50B, RMND5A, SEC23IP, SEL1L3, SGPL1, SMARCC1, SMC3, SPINT1, ST14, SVIL, TACSTD2, TBC1D4, TBL1XR1, TMOD3

Column: oncotarget-05-5764-s001.pdf-37-DNA_repair_gene
Caption: in Figures 2B and 2D. The equations for the predictive curves are shown in **Supplementary Table S1**
Genes (18): APEX2, CCNO, LIG3, MBD4, MGMT, MLH1, MLH3, MPG, NEIL1, NEIL2, NEIL3, OGG1, PNKP, SMUG1, TDG, TDP1, UNG, XRCC1

Column: oncotarget-05-5764-s001.pdf-38-MSH2
Caption: in Figures 2B and 2D. The equations for the predictive curves are shown in **Supplementary Table S1**
Genes (20): CCNH, CDK7, CETN2, DDB1, ERCC1, GTF2H1, GTF2H2, GTF2H3, GTF2H4, LIG1, MMS19, MNAT1, MSH3, MSH4, MSH5, MSH6, PMS1, PMS2, RAD23A, RAD23B

Column: oncotarget-05-5764-s001.pdf-39-RPA1
Caption: in Figures 2B and 2D. The equations for the predictive curves are shown in **Supplementary Table S1**
Genes (20): BRCA1, DMC1, EME2, GEN1, MRE11, MUS81, RAD21, RAD50, RAD51, RAD51B, RAD51D, RAD52, RAD54B, RAD54L, RPA2, RPA3, SLK, XPA, XPC, XRCC2

Column: oncotarget-05-5764-s001.pdf-41-POLB
Caption: in Figures 2B and 2D. The equations for the predictive curves are shown in **Supplementary Table S1**
Genes (16): ENDOV, POLD1, POLD3, POLE, POLG, POLH, POLL, POLM, POLQ, RAD18, RNF168, RNF4, RNF8, SHPRH, SPO11, TREX2

Column: oncotarget-05-5764-s001.pdf-42-UBE2B_RAD6B
Caption: in Figures 2B and 2D. The equations for the predictive curves are shown in **Supplementary Table S1**
Genes (15): ATM, ATR, ATRIP, BLM, CHEK1, CHEK2, CLK2, HUS1, MDC1, PER1, RAD1, RECQL4, RECQL5, RPA4, WRN

Column: oncotarget-05-5764-s001.pdf-43-RAD9A
Caption: in Figures 2B and 2D. The equations for the predictive curves are shown in **Supplementary Table S1**
Genes (7): ATP23, RFC1, RIF1, TOP3A, TOP3B, TOPBP1, TP53

Column: oncotarget-05-5764.pdf-1-Gene
Genes (11): APEX1, BRCA1, DDB2, ERCC6, MGMT, PARP2, PARP3, PMS2, PTEN, RAD21, RAD23B

Column: oncotarget-05-5764.pdf-4-Gene
Genes (19): ACACB, ACP5, ACSL4, APEX1, CD55, CDH1, DCLK2, FOXG1, HIF1AN, HPRT1, MGMT, NBN, PMS2, PTEN, PTER, RFX4, STXBP6, TANC2, THRA
